Source: Rummagene, which extracts columns of genes from supplementary tables. Genes are given as human symbols even where the study used another organism, and not in the table's order.

Genes (1617): AACS AADAC AADAT AARS1 AARS2 AASDH AASS ABAT ABHD1 ABHD10 ABHD11 ABHD12 ABHD13 ABHD14A ABHD14B ABHD15 ABHD16A ABHD16B ABHD17A ABHD17B ABHD17C ABHD2 ABHD3 ABHD4 ABHD5 ABHD6 ABHD8 ACAA1 ACAA2 ACACA ACACB ACAD10 ACAD11 ACAD8 ACAD9 ACADL ACADM ACADS ACADSB ACADVL ACAT1 ACAT2 ACER1 ACER2 ACER3 ACHE ACLY ACO1 ACO2 ACOD1 ACOT1 ACOT11 ACOT12 ACOT13 ACOT2 ACOT4 ACOT6 ACOT7 ACOT8 ACOT9 ACOX1 ACOX2 ACOX3 ACP1 ACP2 ACP5 ACP6 ACSBG1 ACSBG2 ACSF2 ACSF3 ACSL1 ACSL3 ACSL4 ACSL5 ACSL6 ACSM1 ACSM2B ACSM3 ACSS1 ACSS2 ACY1 ACYP1 ACYP2 ADA ADCY1 ADCY10 ADCY3 ADCY4 ADCY5 ADCY6 ADCY7 ADCY8 ADCY9 ADH4 ADH5 ADHFE1 ADK ADSL ADSS1 ADSS2 AFG3L2 AFMID AGK AGMAT AGPAT1 AGPAT2 AGPAT3 AGPAT4 AGPAT5 AGXT AHCY AHCYL1 AHCYL2 AICDA AIFM1 AIFM2 AIFM3 AK1 AK2 AK3 AK4 AK5 AK7 AK8 AK9 AKR1A1 AKR1B1 AKR1B10 AKR1B15 AKR1C1 AKR1C2 AKR1C3 AKR1C8 AKR1E2 AKR7A2 AKR7A3 AKR7L ALAD ALAS1 ALDH16A1 ALDH18A1 ALDH1A1 ALDH1A2 ALDH1A3 ALDH1B1 ALDH1L2 ALDH2 ALDH3A1 ALDH3A2 ALDH3B1 ALDH4A1 ALDH5A1 ALDH6A1 ALDH7A1 ALDH8A1 ALDH9A1 ALDOA ALDOC ALOX12 ALOX12B ALOX15B ALOX5 ALPL AMACR AMD1 AMDHD1 AMDHD2 AMPD2 AMPD3 AMT AMY2A AMY2B AOC2 AOC3 AOX1 APRT ARG2 ARSA ARSB ARSD ARSG ARSH ARSI ARSJ ARSK ARSL AS3MT ASAH1 ASAH2 ASAH2B ASL ASNS ASPNAT ASRGL1 ASS1 ATAD1 ATAD2 ATAD2B ATAD3A ATAD3B ATAD3C ATAD5 ATIC ATP10A ATP10D ATP11A ATP11B ATP11C ATP13A1 ATP13A2 ATP13A3 ATP13A4 ATP1A1 ATP1A3 ATP1B1 ATP1B2 ATP1B3 ATP1B4 ATP2A1 ATP2A2 ATP2A3 ATP2B1 ATP2B3 ATP2B4 ATP2C1 ATP2C2 ATP4B ATP5F1A ATP5F1B ATP5F1C ATP5F1D ATP5F1E ATP5MC1 ATP5MC2 ATP5MC3 ATP5ME ATP5MF ATP5MG ATP5MGL ATP5PB ATP5PD ATP5PF ATP5PO ATP6AP1 ATP6AP2 ATP6V0A1 ATP6V0A2 ATP6V0A4 ATP6V0B ATP6V0C ATP6V0D1 ATP6V0E1 ATP6V0E2 ATP6V1A ATP6V1B1 ATP6V1B2 ATP6V1C1 ATP6V1C2 ATP6V1D ATP6V1E1 ATP6V1E2 ATP6V1F ATP6V1G1 ATP6V1G2 ATP6V1G3 ATP6V1H ATP7A ATP7B ATP8A1 ATP8A2 ATP8B1 ATP8B2 ATP8B3 ATP8B4 ATP9A ATP9B ATPAF1 ATPAF2 AUH AWAT2 B3GALT1 B3GALT2 B3GALT4 B3GALT6 B4GALT1 B4GALT2 B4GALT3 B4GALT4 B4GALT5 B4GALT6 B4GALT7 BAAT BCAT1 BCAT2 BCKDHA BCKDHB BCKDK BCO1 BDH1 BDH2 BHMT2 BLVRA BLVRB BPGM BPHL BPNT1 BPNT2 BST1 BST2 CAD CANT1 CARNS1 CARS1 CARS2 CBR1 CBR3 CBR4 CBS CD38 CDA CDIPT CDO1 CDS1 CDS2 CEL CEPT1 CERS1 CERS2 CERS4 CERS5 CERS6 CES1 CES2 CES3 CES4A CHDH CHKA CHKB CHPT1 CHST1 CHST10 CHST11 CHST12 CHST14 CHST15 CHST2 CHST3 CHST5 CHST6 CHST7 CHST8 CKB CKM CKMT2 CLYBL CMAS CMPK1 CMPK2 COASY COLGALT1 COLGALT2 COMT COMTD1 COQ10A COQ10B COQ2 COQ3 COQ4 COQ5 COQ6 COQ7 COQ9 COX10 COX11 COX14 COX15 COX16 COX17 COX18 COX19 COX20 COX4I1 COX4I2 COX5A COX5B COX6A1 COX6B1 COX6C COX7A1 COX7A2 COX7A2L COX7B COX7C COX8A COX8C COXFA4 COXFA4L2 CP CPOX CPS1 CPT1A CPT1B CPT1C CPT2 CRAT CRLS1 CROT CRYL1 CS CSAD CSKMT CTH CTPS1 CTPS2 CTU1 CTU2 CYB5A CYB5B CYB5D1 CYB5D2 CYB5R1 CYB5R2 CYB5R3 CYB5R4 D2HGDH DARS1 DARS2 DBT DCK DCTD DCXR DDAH1 DDAH2 DDC DECR1 DECR2 DGAT1 DGAT2 DGKA DGKD DGKE DGKG DGKH DGKI DGKQ DGKZ DGUOK DHCR24 DHCR7 DHDDS DHDH DHFR DHFR2 DHODH DHPS DHRS1 DHRS11 DHRS12 DHRS13 DHRS2 DHRS3 DHRS4 DHRS4L2 DHRS7 DHRS7B DHRS9 DHTKD1 DLAT DLD DLST DMAC2 DMAC2L DNASE1 DNASE2 DNASE2B DOLK DPYD DPYS DPYSL2 DPYSL3 DPYSL4 DTYMK DUS1L DUS2 DUS3L DUS4L DUT EARS2 ECH1 ECHDC1 ECHDC2 ECHDC3 ECHS1 ECI1 ECI2 EEF1AKMT2 EEF1AKMT3 EHHADH ENO1 ENO2 ENO3 ENO4 ENPP1 ENPP2 ENPP3 ENPP4 ENPP5 ENPP6 ENTPD1 ENTPD2 ENTPD3 ENTPD4 ENTPD5 ENTPD6 ENTPD7 ENTPD8 EPHX1 EPHX2 EPHX3 EPHX4 EPRS1 ETFA ETFB ETFBKMT ETFDH ETHE1 ETNK1 ETNK2 FA2H FAAH FAAH2 FAH FAHD1 FAHD2A FAHD2B FAN1 FAR1 FAR2 FASN FBP1 FBP2 FDFT1 FDPS FDXR FECH FH FHIT FKBP10 FKBP11 FKBP14 FKBP15 FKBP1A FKBP1B FKBP1C FKBP2 FKBP3 FKBP4 FKBP5 FKBP7 FKBP8 FKBP9 FLAD1 FNTA FNTB FOXRED1 FOXRED2 FPGS FTCD FTH1 FTL FUT1 FUT2 FUT3 FUT4 FUT8 FXN G6PC3 G6PD GAA GAD1 GADL1 GAL3ST2 GAL3ST3 GAL3ST4 GALC GALE GALK1 GALK2 GALT GAMT GANAB GANC GAPDH GAPDHS GART GATC GATM GBA1 GBA2 GBE1 GCDH GCH1 GCK GCLC GCLM GCSH GFPT1 GFPT2 GGPS1 GK GK5 GLA GLB1 GLB1L GLB1L2 GLDC GLO1 GLS GLS2 GLUD1 GLUD2 GLUL GLYCTK GMDS GMPR GMPR2 GMPS GNE GNMT GNPDA1 GNPDA2 GNPNAT1 GOT1 GOT2 GPAM GPAT2 GPAT4 GPCPD1 GPD1 GPD1L GPD2 GPI GPT GPT2 GRHPR GSR GSS GSTA4 GSTCD GSTK1 GSTM1 GSTM2 GSTM3 GSTM4 GSTM5 GSTO1 GSTO2 GSTP1 GSTT2 GSTT2B GSTZ1 GUK1 GUSB H6PD HAAO HADH HADHA HADHB HAGH HAL HARS1 HARS2 HCCS HDHD2 HDHD3 HEMK1 HGD HIBADH HIBCH HK1 HK2 HK3 HKDC1 HMBS HMGCL HMGCLL1 HMGCR HMGCS1 HMGCS2 HMOX1 HMOX2 HNMT HOGA1 HPD HPDL HPGDS HPRT1 HYKK IARS1 IARS2 IDH1 IDH2 IDH3A IDH3B IDH3G IDI1 IDI2 IDNK IDO1 IDO2 IL4I1 IMPA1 IMPA2 IMPACT IMPDH1 IMPDH2 ISOC1 ISOC2 ISYNA1 IVD JMJD1C JMJD4 JMJD6 JMJD7 JMJD8 KARS1 KAT2A KAT2B KAT5 KAT6A KAT6B KAT7 KAT8 KDSR KHK KMO KYAT1 KYAT3 KYNU L2HGDH LACTB LACTB2 LARS1 LARS2 LCLAT1 LCMT1 LCMT2 LDHA LDHAL6B LDHB LDHC LDHD LHPP LIAS LIPA LIPC LIPE LIPF LIPG LIPH LIPJ LIPT1 LIPT2 LPCAT1 LPCAT2 LPCAT3 LPCAT4 LPGAT1 LPIN1 LPIN2 LPIN3 LSS LYPLA1 LYPLA2 LYPLAL1 MACROD1 MACROD2 MAOA MARS2 MAT2A MAT2B MBOAT1 MBOAT2 MBOAT7 MCAT MCC MCCC1 MCCC2 MCEE MDH1 MDH1B MDH2 MDP1 ME1 ME2 ME3 MECR METAP1 METAP1D METAP2 METTL1 METTL13 METTL14 METTL15 METTL16 METTL17 METTL18 METTL21A METTL21C METTL22 METTL23 METTL25 METTL2A METTL2B METTL3 METTL4 METTL5 METTL6 METTL8 METTL9 MGLL MGME1 MGMT MGST1 MGST2 MGST3 MIOX MLYCD MMAA MMAB MMACHC MMADHC MMUT MOCS1 MOCS2 MOCS3 MOGAT1 MOGAT2 MOGAT3 MPC1 MPC2 MPI MPST MRM1 MSRA MSRB1 MSRB2 MSRB3 MT-ATP6 MT-ATP8 MT-CO1 MT-CO2 MT-CO3 MT-CYB MT-ND1 MT-ND2 MT-ND3 MT-ND4 MT-ND4L MT-ND5 MT-ND6 MTARC1 MTARC2 MTCH1 MTCH2 MTHFD1 MTHFD1L MTHFD2 MTHFD2L MTHFR MTHFS MTHFSD MTO1 MTR MUTYH MVD NADK NADK2 NADSYN1 NAGLU NAGS NAMPT NANP NANS NAPRT NARS1 NARS2 NAT1 NAT10 NAT14 NAT2 NAT8 NAT9 NDUFA1 NDUFA10 NDUFA11 NDUFA12 NDUFA13 NDUFA2 NDUFA3 NDUFA5 NDUFA6 NDUFA7 NDUFA8 NDUFA9 NDUFAB1 NDUFAF1 NDUFAF2 NDUFAF3 NDUFAF4 NDUFAF5 NDUFAF6 NDUFAF7 NDUFB1 NDUFB10 NDUFB11 NDUFB2 NDUFB3 NDUFB4 NDUFB5 NDUFB6 NDUFB7 NDUFB8 NDUFB9 NDUFC1 NDUFC2 NDUFS1 NDUFS2 NDUFS3 NDUFS4 NDUFS5 NDUFS6 NDUFS7 NDUFS8 NDUFV1 NDUFV2 NDUFV3 NEU1 NEU3 NFS1 NHERF1 NHERF2 NIT1 NIT2 NME1 NME1-NME2 NME3 NME4 NME5 NME6 NME7 NME8 NME9 NMNAT1 NMNAT2 NMNAT3 NMRK1 NNMT NNT NPL NQO1 NQO2 NSUN2 NSUN3 NSUN4 NSUN5 NSUN6 NSUN7 NT5C NT5C2 NT5C3A NT5C3B NT5DC1 NT5DC2 NT5DC3 NT5DC4 NT5E NT5M NTHL1 NTPCR NUDT1 NUDT10 NUDT11 NUDT12 NUDT13 NUDT14 NUDT15 NUDT16 NUDT16L1 NUDT17 NUDT18 NUDT19 NUDT2 NUDT21 NUDT22 NUDT3 NUDT4 NUDT5 NUDT6 NUDT7 NUDT8 NUDT9 OAT ODC1 OGDH OGDHL OGG1 OLAH OSTC OTC OXCT1 OXCT2 OXNAD1 OXSM P4HA1 P4HA2 P4HA3 P4HB P4HTM PAICS PANK1 PANK2 PANK3 PANK4 PAPSS1 PAPSS2 PARK7 PARS2 PC PCBD1 PCBD2 PCCA PCCB PCK2 PCYT1A PCYT1B PCYT2 PDE10A PDE11A PDE12 PDE1A PDE1B PDE1C PDE2A PDE3A PDE3B PDE4A PDE4B PDE4C PDE4D PDE4DIP PDE5A PDE6A PDE6B PDE6D PDE6G PDE6H PDE7A PDE7B PDE8A PDE8B PDE9A PDHA1 PDHB PDHX PDK1 PDK2 PDK3 PDK4 PDP1 PDP2 PDPR PDSS1 PDSS2 PDXK PDXP PEMT PFAS PFKFB1 PFKFB2 PFKFB3 PFKFB4 PFKL PFKM PFKP PGAM1 PGAM2 PGAM4 PGAM5 PGD PGK1 PGLS PGM1 PGM2 PGM2L1 PGM3 PGM5 PGS1 PHGDH PHKA1 PHKA2 PHKB PHKG1 PHKG2 PHYH PHYHD1 PHYHIP PHYHIPL PIGA PIGB PIGC PIGF PIGG PIGH PIGK PIGL PIGM PIGN PIGO PIGP PIGQ PIGS PIGT PIGU PIGV PIGW PIGX PIGZ PISD PKLR PKM PLA1A PLA2G10 PLA2G12A PLA2G15 PLA2G1B PLA2G3 PLA2G4A PLA2G4B PLA2G4C PLA2G5 PLA2G6 PLA2G7 PLA2R1 PLAAT3 PLB1 PLD1 PLD2 PLD3 PLD6 PLOD1 PLOD2 PLOD3 PLPP1 PLPP2 PLPP3 PLPP4 PLPP5 PLPP6 PLPP7 PMM1 PMM2 PMVK PNP PNPLA1 PNPLA2 PNPLA3 PNPLA4 PNPLA6 PNPLA7 PNPLA8 PNPO PNPT1 POFUT3 POFUT4 PPA1 PPA2 PPAN PPAN-P2RY11 PPAT PPCDC PPCS PPIA PPIB PPIC PPID PPIE PPIF PPIG PPIH PPIL1 PPIL2 PPIL3 PPIL4 PPIL6 PPOX PRG2 PRG4 PRIM1 PRIM2 PRKN PRODH PROKR1 PRPS1 PRPS2 PRTFDC1 PRUNE1 PRUNE2 PSAT1 PSTK PTGDS PTGES PTGES2 PTGES3 PTGES3L PTGES3L-AARSD1 PTS PUS1 PUS10 PUS3 PUS7 PUS7L PUSL1 PYCR1 PYCR2 PYCR3 PYGB PYGL PYGM QDPR QPCT QPRT QRSL1 QSER1 QSOX1 QSOX2 QTRT1 RARS1 RARS2 RBKS RDH10 RDH11 RDH12 RDH13 RDH14 RDH16 RDH5 RENBP REV3L REXO1 REXO2 RFK RNASEH1 RNASEH2A RNASEH2B RNASEH2C RNASEK RNASEL RNASET2 RPA1 RPA2 RPA3 RPA4 RPE RPIA RRM1 RRM2 RRM2B RSAD1 RSAD2 RTN4IP1 SARDH SARS2 SC5D SCCPDH SCD SCD5 SCP2 SDHA SDHAF1 SDHAF2 SDHB SDHC SDHD SDR39U1 SDR42E1 SDR42E2 SDR9C7 SDS SDSL SELENOI SGMS1 SGMS2 SHMT1 SHMT2 SIRT1 SIRT2 SIRT3 SIRT4 SIRT5 SIRT6 SIRT7 SLC10A3 SLC10A4 SLC10A5 SLC10A7 SLC13A3 SLC14A2 SLC16A1 SLC16A10 SLC16A11 SLC16A12 SLC16A13 SLC16A14 SLC16A2 SLC16A3 SLC16A4 SLC16A5 SLC16A6 SLC16A7 SLC16A8 SLC16A9 SLC17A5 SLC17A7 SLC17A8 SLC17A9 SLC18A1 SLC18A2 SLC18B1 SLC19A1 SLC19A2 SLC19A3 SLC1A1 SLC1A2 SLC1A3 SLC1A4 SLC1A5 SLC1A7 SLC20A1 SLC20A2 SLC22A1 SLC22A10 SLC22A13 SLC22A14 SLC22A15 SLC22A16 SLC22A17 SLC22A23 SLC22A25 SLC22A3 SLC22A31 SLC23A1 SLC23A2 SLC23A3 SLC25A1 SLC25A10 SLC25A11 SLC25A12 SLC25A13 SLC25A14 SLC25A15 SLC25A16 SLC25A17 SLC25A19 SLC25A2 SLC25A20 SLC25A21 SLC25A22 SLC25A23 SLC25A24 SLC25A25 SLC25A26 SLC25A27 SLC25A28 SLC25A29 SLC25A3 SLC25A30 SLC25A31 SLC25A32 SLC25A33 SLC25A34 SLC25A35 SLC25A36 SLC25A37 SLC25A38 SLC25A39 SLC25A4 SLC25A40 SLC25A41 SLC25A42 SLC25A43 SLC25A44 SLC25A45 SLC25A46 SLC25A47 SLC25A5 SLC25A51 SLC25A52 SLC25A53 SLC25A6 SLC27A1 SLC27A2 SLC27A3 SLC27A4 SLC27A5 SLC27A6 SLC28A3 SLC29A1 SLC29A2 SLC29A3 SLC29A4 SLC2A1 SLC2A10 SLC2A11 SLC2A12 SLC2A13 SLC2A14 SLC2A3 SLC2A4 SLC2A4RG SLC2A5 SLC2A6 SLC2A8 SLC2A9 SLC33A1 SLC34A2 SLC35A1 SLC35A2 SLC35A3 SLC35A4 SLC35A5 SLC35B1 SLC35B2 SLC35B3 SLC35B4 SLC35C1 SLC35D1 SLC35D2 SLC35D3 SLC35E1 SLC35E2B SLC35E3 SLC35E4 SLC35F1 SLC35F2 SLC35F5 SLC35F6 SLC35G1 SLC35G2 SLC35G5 SLC35G6 SLC35H1 SLC36A1 SLC36A4 SLC37A1 SLC37A2 SLC37A3 SLC37A4 SLC38A1 SLC38A10 SLC38A2 SLC38A4 SLC38A5 SLC38A6 SLC38A7 SLC38A9 SLC39A9 SLC3A1 SLC3A2 SLC43A1 SLC43A2 SLC43A3 SLC44A1 SLC44A2 SLC44A3 SLC44A4 SLC44A5 SLC45A1 SLC45A3 SLC45A4 SLC46A1 SLC46A3 SLC50A1 SLC51A SLC5A1 SLC5A10 SLC5A11 SLC5A2 SLC5A3 SLC5A4 SLC5A5 SLC5A6 SLC67A1 SLC6A15 SLC6A16 SLC6A17 SLC6A20 SLC7A1 SLC7A11 SLC7A13 SLC7A14 SLC7A2 SLC7A5 SLC7A6 SLC7A6OS SLC7A7 SLC7A8 SLC7A9 SLC8A1 SLC8A2 SLC8A3 SLC8B1 SLC9A1 SLC9A2 SLC9A3 SLC9A4 SLC9A5 SLC9A6 SLC9A7 SLC9A8 SLC9A9 SLC9B1 SLC9B2 SLC9C1 SLC9C2 SMPD1 SMPD2 SMPD3 SMPD4 SMPDL3A SMPDL3B SMS SOAT1 SORD SPTLC1 SPTLC2 SPTLC3 SRM SRR ST6GALNAC2 ST6GALNAC3 ST6GALNAC4 ST6GALNAC6 STEAP1B STEAP2 STEAP3 STEAP4 STS SUCLA2 SUCLG1 SUCLG2 SULT1A1 SULT1A2 SULT1A3 SULT1B1 SULT1C4 SULT1E1 SULT2B1 SULT4A1 SUOX TALDO1 TARS1 TARS2 TARS3 TAT TBXAS1 TENT2 TENT4A TENT4B TFB1M TFB2M TGDS THEM4 THEM5 THEM6 THEMIS2 THG1L TIGAR TK1 TK2 TKFC TKT TMLHE TMT1A TMT1B TPH1 TPI1 TST TYMP TYMS UAP1 UCK1 UCK2 UCKL1 UGDH UGP2 UGT1A6 UGT2A1 UGT2B7 UGT8 UMPS UNG UPB1 UPP1 UQCC1 UQCC2 UQCR10 UQCR11 UQCRB UQCRC1 UQCRC2 UQCRFS1 UQCRH UQCRQ UROD XYLB
Column: res-129-09-s001.xlsx-Metabolic_genes-Gene_ID

Genes (392): ACAA1 ACAA2 ACACA ACACB ACAT1 ACAT2 ACLY ACO1 ACO2 ALDOA ALDOC ATAD1 ATAD2 ATAD2B ATAD3A ATAD3B ATAD3C ATAD5 ATP10A ATP10D ATP11A ATP11B ATP11C ATP13A1 ATP13A2 ATP13A3 ATP13A4 ATP1A1 ATP1A3 ATP1B1 ATP1B2 ATP1B3 ATP1B4 ATP2A1 ATP2A2 ATP2A3 ATP2B1 ATP2B3 ATP2B4 ATP2C1 ATP2C2 ATP4B ATP5F1A ATP5F1B ATP5F1C ATP5F1D ATP5F1E ATP5MC1 ATP5MC2 ATP5MC3 ATP5ME ATP5MF ATP5MG ATP5MGL ATP5PB ATP5PD ATP5PF ATP5PO ATP6AP1 ATP6AP2 ATP6V0A1 ATP6V0A2 ATP6V0A4 ATP6V0B ATP6V0C ATP6V0D1 ATP6V0E1 ATP6V0E2 ATP6V1A ATP6V1B1 ATP6V1B2 ATP6V1C1 ATP6V1C2 ATP6V1D ATP6V1E1 ATP6V1E2 ATP6V1F ATP6V1G1 ATP6V1G2 ATP6V1G3 ATP6V1H ATP7A ATP7B ATP8A1 ATP8A2 ATP8B1 ATP8B2 ATP8B3 ATP8B4 ATP9A ATP9B ATPAF1 ATPAF2 CLYBL COASY COQ10A COQ10B COQ2 COQ3 COQ4 COQ5 COQ6 COQ7 COQ9 COX10 COX11 COX14 COX15 COX16 COX17 COX18 COX19 COX20 COX4I1 COX4I2 COX5A COX5B COX6A1 COX6B1 COX6C COX7A1 COX7A2 COX7A2L COX7B COX7C COX8A COX8C COXFA4 COXFA4L2 CS CYB5A CYB5B CYB5D1 CYB5D2 CYB5R1 CYB5R2 CYB5R3 CYB5R4 DMAC2 DMAC2L ENO1 ENO2 ENO3 ENO4 FAH FAHD1 FAHD2A FAHD2B FH FLAD1 G6PC3 G6PD GAPDH GAPDHS GCK GFPT1 GFPT2 GPD1 GPD1L GPD2 GPI GPT GPT2 GRHPR H6PD HK1 HK2 HK3 HOGA1 HPD HPDL IDH1 IDH2 IDH3A IDH3B IDH3G LDHA LDHAL6B LDHB LDHC LDHD MDH1 MDH1B MDH2 ME1 ME2 ME3 MPC1 MPC2 MT-ATP6 MT-ATP8 MT-CO1 MT-CO2 MT-CO3 MT-CYB MT-ND1 MT-ND2 MT-ND3 MT-ND4 MT-ND4L MT-ND5 MT-ND6 MTCH1 MTCH2 NDUFA1 NDUFA10 NDUFA11 NDUFA12 NDUFA13 NDUFA2 NDUFA3 NDUFA5 NDUFA6 NDUFA7 NDUFA8 NDUFA9 NDUFAB1 NDUFAF1 NDUFAF2 NDUFAF3 NDUFAF4 NDUFAF5 NDUFAF6 NDUFAF7 NDUFB1 NDUFB10 NDUFB11 NDUFB2 NDUFB3 NDUFB4 NDUFB5 NDUFB6 NDUFB7 NDUFB8 NDUFB9 NDUFC1 NDUFC2 NDUFS1 NDUFS2 NDUFS3 NDUFS4 NDUFS5 NDUFS6 NDUFS7 NDUFS8 NDUFV1 NDUFV2 NDUFV3 NQO1 NQO2 OGDH OGDHL OXCT1 OXCT2 PC PCK2 PDHA1 PDHB PDHX PDK1 PDK2 PDK3 PDK4 PDP1 PDP2 PDPR PFKFB1 PFKFB2 PFKFB3 PFKFB4 PFKL PFKM PFKP PGAM1 PGAM2 PGAM4 PGD PGK1 PGLS PGM1 PGM2 PGM2L1 PGM3 PGM5 PGS1 PHGDH PKLR PKM RPE RPIA SDHA SDHAF1 SDHAF2 SDHB SDHC SDHD SLC13A3 SLC16A1 SLC16A10 SLC16A11 SLC16A12 SLC16A13 SLC16A14 SLC16A2 SLC16A3 SLC16A4 SLC16A5 SLC16A6 SLC16A7 SLC16A8 SLC16A9 SLC25A1 SLC25A10 SLC25A11 SLC25A12 SLC25A13 SLC25A14 SLC25A15 SLC25A16 SLC25A17 SLC25A19 SLC25A2 SLC25A20 SLC25A21 SLC25A22 SLC25A23 SLC25A24 SLC25A25 SLC25A26 SLC25A27 SLC25A28 SLC25A3 SLC25A31 SLC25A32 SLC25A33 SLC25A34 SLC25A35 SLC25A36 SLC25A37 SLC25A39 SLC25A4 SLC25A40 SLC25A41 SLC25A42 SLC25A43 SLC25A45 SLC25A46 SLC25A47 SLC25A5 SLC25A51 SLC25A52 SLC25A53 SLC25A6 SLC2A1 SLC2A10 SLC2A11 SLC2A12 SLC2A13 SLC2A14 SLC2A3 SLC2A4 SLC2A5 SLC2A6 SLC2A8 SLC2A9 SLC33A1 SLC37A1 SLC37A2 SLC37A3 SLC37A4 SLC51A SLC5A1 SLC5A10 SLC5A2 SLC5A3 SLC5A4 SUCLA2 SUCLG1 SUCLG2 TIGAR TKFC TKT UQCC1 UQCC2 UQCR10 UQCR11 UQCRB UQCRC1 UQCRC2 UQCRFS1 UQCRH UQCRQ
Column: res-129-09-s001.xlsx-Glucose_metabolism_genes-Gene_ID

Paper: PMC8221540
